Paper: PMC7840753
Source: Rummagene, which extracts columns of genes from supplementary tables. Genes are given as human symbols even where the study used another organism, and not in the table's order.

Column: 41598_2021_81758_MOESM1_ESM.xlsx-Table_S1a-Unnamed_93
Caption: and pyrosequencing, p-values, and scatter plots are shown in Supplementary Table S3a and Fig. **S1**  Supplementary Information 1
Genes (46): CLTC, ARHGAP29, TOLLIP, SFPQ, TRIM65, SLC25A1, GPX7, CACNA1E, EBF3, B4GALNT4, TRPM8, ARIH2, PDSS2, HIP1, DUSP18, CPQ, NXPH1, SORL1, FAT3, ATOH1, SDC4, CTHRC1, IRX5, IRF2, HELLS, SNX19, KDSR, RHCG, RGS6, BLTP1, DHODH, INPP5A, ITPKB, PRKCQ, SPIDR, EIPR1, TRIM25, COIL, ADCY3, TENT5A, DDX50, FABP5, TMEM18, SLC38A12, CTNND2, FGF2

Column: 41598_2021_81758_MOESM1_ESM.xlsx-Table_S1b-Unnamed_93
Caption: and pyrosequencing, p-values, and scatter plots are shown in Supplementary Table S3a and Fig. **S1**  Supplementary Information 1
Genes (43): PDXK, CC2D2B, GIN1, NKX1-2, SASH1, F2, PIK3AP1, DPYSL5, POLR2K, ACTA1, RPS18, RPAP1, RBP5, PAPPA, ZNHIT3, TIMP2, KRTAP4-1, ZC3H12A, PIP5K1C, USP43, HDAC4, WDTC1, RPH3AL, CDC42BPB, TMEM53, PTPN21, KLHL12, UVRAG, WDR86, MRPS18B, DNAJB6, CTSW, DLC1, LRFN1, ELF5, MOBP, EBF3, TNRC18, MYH10, PRKCH, DHX15, KRTAP11-1, ANKRD11

Column: 41598_2021_81758_MOESM1_ESM.xlsx-Table_S2a-Table_S2a
Caption: and pyrosequencing, p-values, and scatter plots are shown in Supplementary Table S3a and Fig. **S1**  Supplementary Information 1
Genes (91): MRPL22, TRIM71, FOXA3, AOAH, WWP1, GLDC, DUOX1, RELN, MOAP1, SHISA2, TBPL1, CDH2, ZBTB39, TNIP2, CCNC, GID8, KIF17, MMACHC, JPH3, NOA1, GSN, MAP3K10, NTN4, TPM1, SNAP91, ARHGAP8, SNX32, CTHRC1, ME2, ZNF74, CD19, RBFOX1, TIGD6, MIPEP, GNB4, BLTP1, MRNIP, ATP12A, ELOA, CFAP276, NRCAM, TSC22D4, CCDC163, CD101, C10orf88, TMEM204, EPCAM, CRACR2B, PPP1R15A, NHLRC3, PTBP1, HTN3, ZNF677, NKAIN2, SLC2A11, NF1, SNX7, YBX3, DHRS7, RNF115, ARHGAP26, ZNRF3, RAB6C, CCZ1B, DHX40, TMEFF2, SLCO2A1, SLC17A3, PTPN20, KRT18, MAP3K8, ZNF410, MYCN, DST, EIF3K, PNMA2, GMNC, RMND5B, COIL, WNT6, HS6ST1, PTH2R, POLR3C, YES1, USP20, LRRC20, ONECUT3, DESI2, ZSCAN18, DLK2, TBX2

Column: 41598_2021_81758_MOESM1_ESM.xlsx-Table_S2b-Table_S2b
Caption: and pyrosequencing, p-values, and scatter plots are shown in Supplementary Table S3a and Fig. **S1**  Supplementary Information 1
Genes (91): ARC, GBGT1, ADAMTS19, LRBA, CDKN2A, MYO15B, SNRNP200, UTP3, SH3BGRL3, LIPN, SPHKAP, PACC1, ELOVL3, KLF17, ESR1, NHLRC2, TMEM235, NR4A3, HS6ST1, PALLD, TPCN2, CYP19A1, LTBR, DOP1B, FZD9, PSTPIP2, NUDT12, KALRN, STK38L, MSRB3, ZNF274, GCNT4, PDE4A, MPG, CYP27A1, PTPN20, GGT6, TSPAN17, CARNS1, ADGRG5, ZNF124, PODNL1, HERC6, GPR135, CXCL10, KYAT1, ZNF432, TRIB3, HLA-DOA, TUFT1, PPP1R1B, TTC7A, CR1L, LRSAM1, ZNF69, NSUN7, H4C12, GGTA1, GNAT1, MTX1, DCLRE1A, TLR6, ZBTB16, NOCT, ICAM2, LRRC8A, HGD, CLDN6, DMBT1, RPRM, RAB11A, AMD1, DBNDD2, BCL6, IKZF1, C19orf12, GPR84, DYRK4, ARHGEF40, SSR1, CCRL2, SRRM4, SGMS2, JAM3, BNIP2, SIRPB2, HP, ALDH3B1, PARP16, ZBP1, RNF215
